Paper: PMC3978824
Source: Rummagene, which extracts columns of genes from supplementary tables. Genes are given as human symbols even where the study used another organism, and not in the table's order.

Column: ar4476-S2.docx-0-Cytokines
Caption: these samples exhibited minimal hemorrhage or inflammatory cell presence in the synovial membrane. At **2**  Additional file 2: Table S1Cytokine ELISA data with standard deviation - indicates cytokine content lower than limit of detection  Click here for file
Genes (6): CCL2, IL10, IL13, IL2, IL4, IL6
